Gene lists read by software from the paper's tables and supplementary files (Rummagene). Names were converted to human gene symbols, whatever the organism studied; row order is not kept.

Genes (10): DDX56, DDX6, DDX51, DHX9, DDX3X, DHX33, DDX21, DDX41, DDX5, DDX46
Column: ijms-22-02984.nxml--Helicase
Caption: helicases and then focus on their role in the regulation of the cell cycle (**Table 1**)  Summary of the RNA helicases involvement in the cell cycle regulationDDX3DDX46DDX6DDX21DDX51DDX5DDX41DHX33eIF4ADHX9DDX56UAP56/DDX39B

Paper: PMC8001981
